Paper: PMC11342176
Source: Rummagene, which extracts columns of genes from supplementary tables. Genes are given as human symbols even where the study used another organism, and not in the table's order.

Column: BLOODA_ADV-2024-012967-mmc1.pdf-0-BCMA
Genes (21): PDCD1 NCAM1 LAG3 CD38 SELL TIGIT IL7R SDC1 FAS TNFRSF17 CD19 PTPRC CD8A CD4 CD14 HAVCR2 CTLA4 CD200 CCR7 CD28 CD27
